Paper: PMC11735097
Source: Rummagene, which extracts columns of genes from supplementary tables. Genes are given as human symbols even where the study used another organism, and not in the table's order.

Column: jci-135-181143-s241.xlsx-Gene_expression-H_hugo
Genes (583): NDUFS3 HRAS PDCD7 URI1 PIK3R1 MBD4 PHIP BRSK2 BOK CASP7 FLCN SLC35F6 HRK DAB2 SGPL1 IGBP1 GSK3B NOX1 PELI3 PRELID1 BMF DIABLO POLB ATF2 HERPUD1 STRADB PLSCR3 BLOC1S2 ATP2A1 TIMM50 NKX3-1 TMEM117 CDKN1A PIH1D1 NONO GSKIP TNF MAPK8IP2 GCG IKBKG CASP3 CASP9 RUNX3 ITM2C CDKN2D CRIP1 SORT1 TNFSF12 TMEM109 CD27 TRADD EYA3 PDCD5 DBH MAGED1 UBB NOC2L MAPK8 CD5 CASP6 SERPINE1 TERT PPIF PTPN1 HMOX1 HTRA2 PNP STYXL1 PTGS2 BDKRB2 SLC25A5 ATP7A ERO1A UBE4B PRKCA SHH AGTR2 BID MPV17L MIF DEDD2 CYP1B1 SH3GLB1 HIF1A PLAUR DAXX PTPN2 CAAP1 BCL2L2 FOXO3 SERINC3 CAV1 RNF183 TRAF2 DNAJA1 ZMYND11 ROCK2 SNW1 PAK5 BCL2L10 ACVR1B SOD2 HINT1 TNFSF4 LGALS12 PIDD1 TIMP3 SFRP1 IL4 RPS6KB1 RB1CC1 RAD9A KDM1A MAPT NHERF1 MAP3K7 JMY INCA1 ERP29 EI24 MAPK9 TNFRSF4 INHBA RELA BAK1 PTPMT1 PAM16 MTCH2 ATM CTSC CCAR2 PSEN1 RBCK1 MAP2K5 GFRAL LRRK2 BIRC6 BDNF PSEN2 AGT NME5 ALDH2 SCN2A LCK PRKCD MEIS3 CD74 RET ACSL5 PDCD10 PYCARD TICAM1 SGK3 AGAP2 ANXA6 DDIAS DDX5 HTT PARP2 PMP22 GABARAP IFNB1 NF1 FIS1 HIPK2 IL1B UMOD CASP1 WDR35 ING2 MAEL NR4A2 RNF34 LTBR IL3 NBN BAD G2E3 AVP TGFB1 HIP1 TRPS1 VDR IL20RA RRP8 MAP2K1 HIP1R AIFM1 ZC3HC1 MLLT11 TNFRSF12A SIVA1 GNAI2 STK25 RPS7 BNIP3 MFF CYLD NFATC4 BEX3 MAPK8IP1 FGA DDX3X METTL21C EYA1 TGFBR1 TYROBP MNT OPA1 CTTN PAK2 NDUFA13 CHEK2 FAS MMP9 PPM1F GNAI3 IL18 BCL2L12 FAIM CTSH FGF10 DDIT3 PRKDC DAP SGMS1 STK4 PRKRA ATF4 SGPP1 PML PHLDA3 IGF1 CASP8AP2 TPT1 CTNNB1 APAF1 CTNNA1 QRICH1 ERCC6 G0S2 TNFSF10 MCL1 BRCA2 PLAGL2 NOL3 ARL6IP5 TAF6 SHISA5 NLE1 GPX1 CEP63 FAF1 ITPR1 JAK2 GCLC MAP3K5 BUB1 CD28 ENO1 DAPK2 MELK PTGIS PDK2 CTH AKT1 SIGLEC1 NRG1 IL33 LMNA TRAF7 DAPL1 ELL3 EPHA2 HELLS OSM TRIAP1 FYN FGFR1 FEM1B P2RX7 PDX1 DNAJC10 RFFL MLH1 TXNDC12 SPOP BBC3 MAL TRIM32 BAG3 EAF2 HGF TREM2 PLSCR1 ACVR1 DAPK3 TRIB3 MDM4 MAZ CASP2 BCAP31 SPN ACAA2 RIPK1 ATF3 S100A9 PPIA UBQLN1 SNAI2 RTKN2 HIC1 WWOX MADD EP300 RHOT2 CDK11B PPP1R13B NCK2 TMEM161A RAF1 MKNK2 GSTP1 IL9 TMEM14A E2F1 RNF186 RPL11 HMGB2 BCL3 HSPA1B INHBB ERN1 MFN2 ITGA6 HYAL2 ICAM1 SLC25A4 KRT8 AR PARL STEAP3 NACC2 TRIM39 TM2D1 TLR3 PRDX2 VEGFA PERP RB1 FHIT AATF PTEN ANKRD2 FGFR3 CCK E2F2 P4HB YAP1 TGFB2 MUL1 XPA PSMD10 LGALS3 CFLAR FBXW7 MSH2 ZDHHC3 RPS27L WFS1 PDIA3 CSF2 TOPORS SYVN1 PLA2G6 CIDEB BECN1 DEDD TPD52L1 BAG5 MLKL HSPA1A MAPK7 HIPK1 BNIP3L IL12A HIGD1A RRN3 ACKR3 LCN2 GDNF BMPR1B SLC25A31 PPP2R1A FIGNL1 SPI1 NGFR BCL10 TCF7L2 UACA VHL FAM162A HSPH1 FGB SRPX EDA2R ZSWIM2 CX3CL1 IVNS1ABP PTPRC PLEKHF1 ARRB2 MSX1 SH3RF1 NUPR1 RPL26 JUN YBX3 GAS1 PARK7 IL19 SP100 ARMC10 BIK NRP1 RHOT1 GATA4 GHITM CHAC1 CDIP1 PPARD PPP2R1B TNFRSF10B PARP1 HNRNPK CYCS CRADD RNF7 UBE2K CREB3L1 PINK1 USP28 SMAD3 GATA1 BCLAF1 NANOS3 COL2A1 MSH6 EPO GRINA RIPK3 MKNK1 IL2 POU4F1 ITM2B IFNG IFI27 CHCHD10 TMEM102 IER3 IL1A IL7 TRAP1 SOD1 NFE2L2 SFN NOG GPER1 AEN FXN BCL2L11 DEPTOR ITPRIP FAIM2 TNFAIP3 BAG6 S100A8 ERN2 EYA4 DNM1L HSPB1 IL9R STK3 TMBIM6 PAWR DYRK2 SKIL PTTG1IP CD44 FCMR SNAI1 GSK3A NGF FNIP2 SRC SCG2 ITGAM HYOU1 GGCT KRT18 RNF41 EYA2 ATP2A3 RRM2B CREB3 BCL2 HDAC1 PSME3 ATP5IF1 ESR2 DDX47 RACK1 MOAP1 MUC1 SIAH2 MYBBP1A STK24 RPS3 KDM6A SELENOS CX3CR1 WNT4 BMP4 PMAIP1 PIK3CB GCLM VNN1 IKBKE DAPK1 P2RX4 PCGF2 CD70 TNFRSF1B CAMK2B NCK1 BCL2L14 FGG TMC8 CRH PDE3A ITGAV EEF1E1 TFPT VDAC2 SENP1 CEBPB MYC PIAS4 ADORA2A BMI1 DAB2IP ERBB3 CASP8 DDIT4 PDK1 TNFRSF1A THBS1 CLU BCL2L1 UNC5B ING5 PPP2R5C HDAC2 POU4F2 STK11 SIRT1 PPP1CA CXCL12 SFRP2 SELENOK TRAF1 USP47 SFPQ FADD BAX BRCA1 ATAD5 DIDO1 MDM2 JAK3 TMBIM1 CD3E EIF2AK3

Column: jci-135-181143-s242.xlsx-Gene_expression-Gene_Name
Genes (553): JAK2 GATA1 SLC25A5 RIPK3 TMEM117 CASP3 PPIA SIGLEC1 SHH IL1A BMF PDCD10 AKT1 USP28 BMI1 IKBKG HDAC2 CASP8AP2 ADORA2A MKNK2 BAK1 EPHA2 TNFRSF12A CYP1B1 ARL6IP5 ARRB2 NKX3-1 PIK3CB CDKN1A PINK1 CTNNB1 MAEL EPO EYA4 RNF34 IER3 E2F2 TNF IVNS1ABP BDNF COL2A1 ERN1 FGF10 SNW1 GSK3B EP300 RFFL TM2D1 BDKRB2 DAPK1 MMP9 NUPR1 FHIT FAM162A BCL2L1 HIPK2 FIS1 NDUFA13 MAPK8IP1 CAMK2B ATF3 NCK1 MOAP1 PRKRA SIVA1 TFPT TMBIM1 NACC2 ATAD5 WNT4 CD70 CX3CR1 FIGNL1 MEIS3 ZC3HC1 ITM2C BAX NRP1 EIF2AK3 TMC8 ATP7A CREB3 JAK3 BIK NGF MIF MAL PYCARD ITM2B STK4 POU4F2 HSPA1A APAF1 SERPINE1 GSKIP INCA1 RHOT1 IGBP1 CX3CL1 KDM1A CTSH ZDHHC3 FAIM RPS6KB1 SNAI1 SORT1 CEP63 PPM1F PARL UBB FOXO3 BAG6 MSH2 TGFB1 GNAI3 ERBB3 INHBB MAPT HYAL2 MAP2K5 SIRT1 PMP22 MUC1 GDNF TRIAP1 PRKCA PIH1D1 RPL11 SNAI2 TNFSF12 FADD LCK FXN CYLD PRELID1 ITPR1 PTPN2 GSTP1 CYCS TERT MLLT11 BRCA2 MNT MLKL DAB2IP HINT1 UBE2K PTPN1 TNFAIP3 P4HB MSX1 MAGED1 TMBIM6 RET MAP3K7 ANXA6 DAP PLEKHF1 PTPMT1 SFN TOPORS MAPK9 HTRA2 BECN1 RRP8 PPP1R13B ITGAV HSPH1 AATF TNFRSF10B BCL2L14 YBX3 SH3GLB1 PAWR TMEM109 MCL1 DAB2 RPL26 CHEK2 HIPK1 CD28 S100A9 SOD1 THBS1 MAP2K1 TRIM39 SLC35F6 PLAUR IL20RA GNAI2 PLAGL2 WWOX BNIP3L TRAF1 TPT1 VEGFA BMPR1B RAF1 PIAS4 RIPK1 PARP2 NBN BMP4 MTCH2 RRN3 PTGS2 SGK3 KDM6A S100A8 TGFBR1 LMNA RBCK1 DEDD2 UBE4B ING2 HIGD1A PSMD10 PDCD7 EI24 CTTN AEN CIDEB TYROBP SGPP1 TPD52L1 P2RX7 CASP8 FGFR3 CASP1 SPOP BAG3 MDM4 AGT ING5 USP47 BOK BRCA1 BCL2 STK3 RB1CC1 DAPK2 MKNK1 PARP1 TCF7L2 HNRNPK FNIP2 GGCT XPA PTTG1IP RNF183 PHLDA3 BIRC6 BAD ZSWIM2 PELI3 BAG5 MYBBP1A BUB1 PPP1CA TRAP1 SFPQ EYA3 PPIF FBXW7 CXCL12 HRAS HTT CDKN2D DDX3X DDX5 DNAJA1 TMEM14A SRC PPARD ROCK2 LCN2 TAF6 NOG TNFRSF1B JMY SCN2A STRADB PDCD5 E2F1 PAM16 DBH CLU WFS1 SPN MUL1 MLH1 PSEN2 POLB CD3E FYN HELLS AGAP2 PPP2R1A PERP GPER1 UNC5B ERP29 DIABLO ALDH2 GCLM CRADD MDM2 HSPB1 NONO SFRP2 CD74 ERCC6 HSPA1B TIMP3 PSME3 PDIA3 HIF1A NGFR OSM RNF41 SRPX NFE2L2 DDIT3 MYC ITGA6 MELK MFN2 BCL3 DYRK2 DNM1L KRT18 ITPRIP GATA4 ERN2 VHL SMAD3 TIMM50 STEAP3 NFATC4 TNFSF10 EYA1 P2RX4 TGFB2 SERINC3 STK11 SP100 RUNX3 ELL3 IGF1 CTNNA1 CTSC UBQLN1 MADD BCL2L12 NLE1 SENP1 IFI27 BCAP31 TXNDC12 FAS GCLC ENO1 PLA2G6 VDR PSEN1 AIFM1 MAZ ATP2A3 OPA1 BCLAF1 ARMC10 HDAC1 BLOC1S2 SGMS1 CREB3L1 GAS1 MSH6 PPP2R5C POU4F1 LGALS3 TMEM161A HYOU1 PRKCD HRK PIK3R1 INHBA CD5 IL33 CAAP1 TRAF2 SOD2 TRIB3 PTEN RB1 PNP LTBR UACA RPS3 ACVR1 BBC3 HMOX1 SFRP1 EDA2R IL9R GPX1 PAK2 PARK7 DEPTOR IL18 EEF1E1 PTPRC FAF1 TRIM32 MAPK7 HIP1 BCL2L10 QRICH1 CCAR2 CDIP1 CASP7 DDIT4 ACSL5 PML ATM RHOT2 URI1 RPS27L VDAC2 SGPL1 CRH NOL3 TNFRSF4 MAPK8IP2 ESR2 RPS7 GHITM PRKDC JUN BCL2L11 BRSK2 CFLAR MAP3K5 CEBPB TMEM102 ICAM1 AR PHIP TLR3 BCL10 TREM2 WDR35 RAD9A SKIL SLC25A4 RNF7 STK25 STYXL1 CAV1 KRT8 TNFRSF1A MAPK8 MFF NDUFS3 PDE3A CTH ATP2A1 ITGAM NHERF1 NANOS3 IL1B SCG2 ATP5IF1 ACKR3 RRM2B MPV17L PDK2 CDK11B ANKRD2 PRDX2 CHCHD10 MBD4 HMGB2 YAP1 G2E3 RELA LGALS12 IL12A TRADD TRAF7 TICAM1 NME5 BNIP3 VNN1 SIAH2 HIC1 PCGF2 IKBKE SYVN1 EAF2 TNFSF4 FAIM2 FEM1B IL7 DEDD BCL2L2 CASP6 CD44 DDX47 SH3RF1 GABARAP G0S2 NR4A2 METTL21C PMAIP1 GSK3A DIDO1 DAXX CD27 ACVR1B PDK1 ZMYND11 STK24 EYA2 DAPK3 NF1 CASP2 PPP2R1B HIP1R TRPS1 ATF4 FGFR1 BID NCK2 DNAJC10 NRG1 ACAA2 NOC2L RTKN2 PTGIS PLSCR1 HGF ATF2 CCK FLCN HERPUD1 LRRK2 CASP9 SHISA5 SPI1 DAPL1 GRINA CHAC1 NOX1
